Gene lists read by software from the paper's tables and supplementary files (Rummagene). Names were converted to human gene symbols, whatever the organism studied; row order is not kept.

Genes (11): NCF4, ANKK1, LY75, SPATC1, OPRM1, ALDH1B1, HMHB1, TMC7, DRD2, JCAD, VAPA
Column: 12881_2018_575_MOESM2_ESM.xlsx-Supplementary_Table_1-Unnamed_1
Caption: From the genome-wide data we selected **2**  Supplementary data for the influence of maternal and own genotype at tanning dependence-related SNPs on sun exposure in childhood. This file contains Tables S1–S6 which includes a list of SNPs and relevant details) selected for analysis, a correlation matrix of sun exposure variables, a complete table of the associations between tanning dependence related SNPS and sun exposure, and the number of SNPs associated with each measured sun exposure variable prior to Bonferroni correction. Additionally, the file contains a table of associations between SNPs and pigmentation variables, and a table of associations between tanning dependence related SNPS and sun exposure stratified by sex. (XLSX 331 kb)

Genes (12): TMPRSS12, NCF4, ANKK1, VAPA, TMC7, HMHB1, DRD2, ALDH1B1, LY75, OPRM1, SPATC1, JCAD
Column: 12881_2018_575_MOESM2_ESM.xlsx-Supplementary_Table_3-Unnamed_43

Paper: PMC5898059
